Source: Rummagene, which extracts columns of genes from supplementary tables. Genes are given as human symbols even where the study used another organism, and not in the table's order.

Genes (100): TRIR FBXW9 C8orf33 LRATD2 THAP12 RPL8 ANKRD17 ANKRD27 DERL1 MED21 TRMT1 SQLE NDUFB9 URI1 TYW2 TNPO2 UBA2 GPAA1 USE1 ALG8 NACC1 CCDC91 CPSF1 FAM91A1 MED29 SARS2 FBL DHPS PTK2 POP4 ZFTRAF1 ZNF420 AAMDC RSF1 SAMD4B PUF60 DNAJB1 UVRAG RPS16 TRAPPC9 PSMC4 GFUS EMSY TAF2 ACTN4 ZNF623 SERTAD3 STX10 ZNF585B NFYC YJU2B PAF1 C19orf53 EXOSC4 INTS4 PSMD8 PEPD AKAP8 ZNF564 MRPS15 BABAM1 ECH1 ZNF791 TATDN1 TM7SF3 C19orf12 SHKBP1 LSM14A SIRT2 CTPS1 AGO2 CEP89 NDUFC2 UQCRFS1 CLNS1A WDR83OS WDR83 SPINT2 CYC1 NDUFS5 C8orf76 RHPN2 EIF3K ZNF7 GET3 NSMCE2 TIMM50 ZNF136 CCNE1 ZNF383 PAK1 MAF1 DGAT1 WASHC5 NDUFB7 SUPT5H ZNF507 AKT2 RNF139 NR2F6
Column: nihms-255771.nxml--Gene
Caption: between DNA copy number and mRNA expression levels (as determined by Pearson correlation analysis (**Table 1**)  The top 100 amplified potential “driver” genes in ovarian high-grade serous carcinomas*MRPS15NDUFS5NFYCCTPSANKRD17TAF2DERL1C8orf76FAM91A1TRMT12RNF139TATDN1NDUFB9SQLEKIAA0196NSMCE2FAM84BTRAPPC9EIF2C2PTK2TSTA3ZNF623PUF60EXOSC4GPAA1CYC1MAF1DGAT1CPSF1CYHR1RPL8ZNF7C8orf33UVRAGPRKRIRC11orf30PAK1CLNS1ARSF1C11orf67INTS4NDUFC2ALG8TM7SF3MED21CCDC91ZNF136ZNF564ZNF791C19orf56MORG1DHPSFBXW9TNPO2C19orf43ASNA1TRMT1NACC1STX10CCDC130C19orf53DNAJB1NDUFB7AKAP8USE1NR2F6C19orf62UQCRFS1POP4C19orf12CCNE1C19orf2ZNF507ZNF420ANKRD27CCDC123RHPN2PEPDLSM14AUBA2ZNF585BZNF383SPINT2PSMD8EIF3KACTN4ECH1SIRT2SARS2SAMD4BPAF1MED29RPS16SUPT5HTIMM50FBLPSMC4AKT2SERTAD3SHKBP1

Paper: PMC3085564
